Paper: PMC13810742
Gene lists read by software from the paper's tables and supplementary files (Rummagene). Names were converted to human gene symbols, whatever the organism studied; row order is not kept.

Column: RA-OLF-D6RA07817F-s001.pdf-0-Fraction
Genes (8): F8, F2, F3, F7, F5, ATP5PF, F10, F9
